Gene lists read by software from the paper's tables and supplementary files (Rummagene). Names were converted to human gene symbols, whatever the organism studied; row order is not kept.

Genes (73): AKT1, AKT1S1, AKT2, AKT3, AR, ARAF, ATM, BAD, BAK1, BAX, BCL2, BCL2L1, BCL2L11, BID, BIRC2, BRCA2, CASP7, CAV1, CCNB1, CCNE1, CCNE2, CDH1, CDH2, CDK1, CDKN1B, CHEK1, CHEK2, CLDN7, COL6A1, CTNNB1, EGFR, EIF4EBP1, ERBB2, ERBB3, ESR1, FN1, FOXM1, GAPDH, GATA3, GSK3A, GSK3B, INPP4B, JUN, MAP2K1, MAPK1, MAPK14, MAPK3, MAPK8, MRE11, MTOR, MYH11, PCNA, PGR, PTEN, RAB11A, RAB11B, RAD50, RAD51, RAF1, RB1, RBM15, RPS6, RPS6KA1, RPS6KB1, SERPINE1, SHC1, SRC, TP53, TP53BP1, TSC2, XRCC1, XRCC5, YBX1
Column: v1.xml-Table_13-Gene

Paper: PMC9881595
